Paper: PMC10897540
Gene lists read by software from the paper's tables and supplementary files (Rummagene). Names were converted to human gene symbols, whatever the organism studied; row order is not kept.

Column: mmc2.xlsx-Blood-Probe_Name; mmc2.xlsx-Brain-Probe_Name
Genes (764): ABCB1, ABCF1, ABL1, ADA, AGER, AHR, AICDA, AIRE, AKT3, ALAS1, ALOX12, ALOX15, ALOX5, ANP32B, APOE, APP, AREG, ARG1, ARG2, ARHGDIB, ATF2, ATG10, ATG12, ATG16L1, ATG5, ATG7, ATM, B2M, B3GAT1, BAD, BATF, BATF3, BAX, BCAP31, BCL10, BCL2, BCL2L1, BCL2L11, BCL3, BCL6, BID, BIRC2, BLK, BLNK, BORCS8, BST2, BTK, BTLA, C1QA, C1QB, C1QBP, C1R, C1S, C2, C3, C3AR1, C4A, C4B, C4BPA, C5, C6, C7, C8A, C8B, C8G, C9, CAMP, CARD9, CASP1, CASP10, CASP2, CASP3, CASP8, CCL1, CCL11, CCL13, CCL15, CCL16, CCL17, CCL18, CCL19, CCL2, CCL20, CCL21, CCL22, CCL23, CCL24, CCL26, CCL3, CCL4, CCL5, CCL7, CCL8, CCND3, CCR1, CCR10, CCR2, CCR3, CCR4, CCR5, CCR6, CCR7, CCR8, CCRL2, CD14, CD160, CD163, CD164, CD19, CD1A, CD1B, CD1C, CD1D, CD1E, CD2, CD207, CD209, CD22, CD24, CD244, CD247, CD27, CD274, CD276, CD28, CD34, CD36, CD38, CD3D, CD3E, CD3G, CD4, CD40, CD40LG, CD44, CD46, CD47, CD48, CD5, CD53, CD55, CD58, CD59, CD6, CD68, CD69, CD7, CD70, CD74, CD79A, CD79B, CD80, CD81, CD82, CD83, CD86, CD8A, CD8B, CD9, CD96, CD99, CDC42, CDH5, CDKN1A, CEACAM1, CEACAM3, CEACAM6, CEACAM8, CEBPB, CFB, CFD, CFH, CFI, CFL1, CFP, CHIT1, CHUK, CIITA, CISH, CLEC4A, CLEC4E, CLEC5A, CLEC6A, CLEC7A, CLU, CMA1, CMKLR1, CR1, CR2, CRADD, CREB1, CRP, CSF1, CSF1R, CSF2, CSF2RB, CSF3, CSF3R, CTLA4, CTNNB1, CTSC, CTSG, CTSS, CUL9, CX3CL1, CX3CR1, CXCL1, CXCL10, CXCL11, CXCL12, CXCL13, CXCL2, CXCL3, CXCL5, CXCL6, CXCL8, CXCL9, CXCR1, CXCR2, CXCR3, CXCR4, CXCR6, CYBB, CYSLTR1, CYSLTR2, DAXX, DDIT3, DDX50, DEFA1, DEFB1, DEFB103A, DEFB4A, DOCK9, DPP4, DUSP4, EBI3, EDNRB, EGR1, EGR2, EIF2A, EIF2AK2, ELK1, ELP1, ENTPD1, EOMES, ERCC3, ETS1, EWSR1, F13A1, FADD, FAS, FASLG, FCAR, FCER1A, FCER1G, FCGR1A, FCGR2A, FCGR2B, FCGRT, FEZ1, FKBP5, FLT1, FLT3LG, FN1, FOS, FOXJ1, FOXP3, FPR2, FUT5, FXYD2, FYN, G6PD, GATA3, GBP1, GFI1, GNAQ, GNAS, GNB1, GNGT1, GNLY, GP1BB, GPI, GPR183, GRB2, GTF3C1, GUSB, GZMA, GZMB, GZMH, GZMK, GZMM, HAMP, HAVCR2, HDAC3, HDAC4, HFE, HIF1A, HLA-A, HLA-B, HLA-C, HLA-DMA, HLA-DMB, HLA-DOB, HLA-DPA1, HLA-DPB1, HLA-DQA1, HLA-DQB1, HLA-DRA, HLA-DRB1, HMGB1, HMGB2, HMGN1, HPRT1, HRAS, HSD11B1, HSH2D, HSPB1, HSPB2, ICAM1, ICAM2, ICAM3, ICAM4, ICAM5, ICOS, ICOSLG, IDO1, IDO2, IFI16, IFI35, IFI44, IFIH1, IFIT1, IFIT2, IFIT3, IFITM1, IFNA2, IFNA4, IFNAR1, IFNAR2, IFNB1, IFNG, IFNGR1, IFNGR2, IFNL1, IFNL2, IFNL3, IGF2R, IKBKB, IKBKE, IKBKG, IKZF1, IKZF2, IKZF3, IL10, IL10RA, IL10RB, IL11, IL11RA, IL12A, IL12B, IL12RB1, IL12RB2, IL13, IL13RA1, IL15, IL16, IL17A, IL17B, IL17F, IL17RA, IL18, IL18R1, IL18RAP, IL19, IL1A, IL1B, IL1R1, IL1R2, IL1RAP, IL1RN, IL2, IL20, IL21, IL21R, IL22, IL22RA2, IL23A, IL23R, IL26, IL27, IL2RA, IL2RB, IL2RG, IL3, IL33, IL33R, IL36R, IL4, IL4R, IL5, IL5RA, IL6, IL6R, IL6ST, IL7, IL7R, IL9, ILF3, IRAK1, IRAK2, IRAK3, IRAK4, IRF1, IRF3, IRF4, IRF5, IRF7, IRF8, IRGC, IRGM, ISG20, ITGA2B, ITGA4, ITGA5, ITGA6, ITGAE, ITGAL, ITGAM, ITGAX, ITGB1, ITGB2, ITLN1, ITLN2, JAK1, JAK2, JAK3, JUN, KCNJ2, KEAP1, KIR2DL4, KIR3DL1, KIR3DL2, KIR3DL3, KIR3DS1, KIT, KLRB1, KLRC1, KLRC2, KLRC3, KLRD1, KLRF1, KLRF2, KLRG1, KLRG2, KLRK1, KNG1, LAG3, LAIR1, LAIR2, LAMP3, LCK, LCP2, LEF1, LGALS3, LIF, LILRA1, LILRA2, LILRA3, LILRA4, LILRA5, LILRA6, LILRB1, LILRB2, LILRB3, LILRB4, LILRB5, LIMK1, LITAF, LTA, LTB, LTB4R, LTB4R2, LTBR, LTF, LTK, LY96, MAF, MAFF, MAFG, MAFK, MALT1, MAP2K1, MAP2K4, MAP2K6, MAP3K1, MAP3K5, MAP3K7, MAP3K9, MAP4K1, MAP4K2, MAP4K4, MAPK1, MAPK11, MAPK14, MAPK3, MAPK8, MAPKAPK2, MAPKAPK5, MARCO, MASP1, MASP2, MAVS, MAX, MBL2, MBP, MCL1, MEF2A, MEF2C, MEF2D, MIF, MKNK1, MME, MMP3, MMP9, MPPED1, MR1, MRC1, MS4A1, MS4A2, MSR1, MUC1, MX1, MX2, MYC, MYD88, MYL2, NCAM1, NCF4, NCR1, NEFL, NFATC1, NFATC2, NFATC3, NFATC4, NFE2L2, NFIL3, NFKB1, NFKB2, NFKBIA, NFKBIZ, NLRP3, NOD1, NOD2, NOS2, NOTCH1, NOTCH2, NOX1, NR3C1, NT5E, NUP107, OAS1, OAS2, OAS3, OASL, OAZ1, OXER1, PAX5, PDCD1, PDCD1LG2, PDCD2, PDGFA, PDGFB, PDGFRB, PECAM1, PIGR, PIK3C2G, PLA2G2A, PLA2G2E, PLA2G4A, PLA2G6, PLAAT4, PLAU, PLAUR, PLCB1, PMCH, PML, POLR1G, POLR2A, POU2F2, PPARG, PPBP, PPIA, PPP1R12B, PRDM1, PRF1, PRG2, PRKCA, PRKCB, PRKCD, PSMB10, PSMB5, PSMB7, PSMB8, PSMB9, PSMC2, PSMD7, PTAFR, PTGDR2, PTGER1, PTGER2, PTGER3, PTGER4, PTGFR, PTGIR, PTGS1, PTGS2, PTK2, PTPN2, PTPN22, PTPN6, PTPRC, PYCARD, RAC1, RAF1, RAG1, RAG2, RAPGEF2, RELA, RELB, REPS1, RHOA, RIGI, RIPK1, RIPK2, RNASEL, ROCK2, RORC, RPS6KA5, RRAD, RTRAF, RUNX1, S100A8, S100A9, S1PR1, SDHA, SELE, SELL, SELPLG, SERPING1, SH2D1A, SHC1, SIGIRR, SIGLEC1, SIRPA, SKI, SLAMF1, SLAMF6, SLAMF7, SLC2A1, SMAD2, SMAD3, SMAD5, SMAD7, SMPD3, SOCS1, SOCS3, SPP1, SRC, STAT1, STAT2, STAT3, STAT4, STAT5A, STAT5B, STAT6, STING1, SYK, SYT17, TAGAP, TAL1, TAP1, TAP2, TAPBP, TARP, TBK1, TBP, TBX21, TBXA2R, TCF4, TCF7, TFRC, TGFB1, TGFB2, TGFB3, TGFBI, TGFBR1, TGFBR2, THBS1, THY1, TICAM1, TIGIT, TIRAP, TLR1, TLR2, TLR3, TLR4, TLR5, TLR6, TLR7, TLR8, TLR9, TNF, TNFAIP3, TNFAIP6, TNFRSF11A, TNFRSF13B, TNFRSF13C, TNFRSF14, TNFRSF17, TNFRSF18, TNFRSF1B, TNFRSF4, TNFRSF8, TNFRSF9, TNFSF10, TNFSF11, TNFSF12, TNFSF13, TNFSF13B, TNFSF14, TNFSF15, TNFSF18, TNFSF4, TNFSF8, TOLLIP, TP53, TPSAB1, TRADD, TRAF1, TRAF2, TRAF3, TRAF4, TRAF5, TRAF6, TREM2, TRIM39, TSLP, TUBB, TWIST2, TYK2, TYROBP, UBB, UBE2L3, USP9Y, VCAM1, VSIR, VTN, XBP1, XCL1, XCR1, ZAP70, ZBTB16, ZEB1, ZNF205

Column: mmc2.xlsx-Blood_Pathway_Analysis-Probe_Name
Genes (767): ABCB1, ABCF1, ABL1, ADA, AGER, AHR, AICDA, AIRE, AKT3, ALAS1, ALOX12, ALOX15, ALOX5, ANP32B, APOE, APP, AREG, ARG1, ARG2, ARHGDIB, ATF2, ATG10, ATG12, ATG16L1, ATG5, ATG7, ATM, B2M, B3GAT1, BAD, BATF, BATF3, BAX, BCAP31, BCL10, BCL2, BCL2L1, BCL2L11, BCL3, BCL6, BID, BIRC2, BLK, BLNK, BORCS8, BST2, BTK, BTLA, C1QA, C1QB, C1QBP, C1R, C1S, C2, C3, C3AR1, C4A, C4B, C4BPA, C5, C5AR1, C6, C7, C8A, C8B, C8G, C9, CAMP, CARD9, CASP1, CASP10, CASP2, CASP3, CASP8, CCL1, CCL11, CCL13, CCL15, CCL16, CCL17, CCL18, CCL19, CCL2, CCL20, CCL21, CCL22, CCL23, CCL24, CCL26, CCL3, CCL4, CCL5, CCL7, CCL8, CCND3, CCR1, CCR10, CCR2, CCR3, CCR4, CCR5, CCR6, CCR7, CCR8, CCRL2, CD14, CD160, CD163, CD164, CD19, CD1A, CD1B, CD1C, CD1D, CD1E, CD2, CD207, CD209, CD22, CD24, CD244, CD247, CD27, CD274, CD276, CD28, CD34, CD36, CD38, CD3D, CD3E, CD3G, CD4, CD40, CD40LG, CD44, CD46, CD47, CD48, CD5, CD53, CD55, CD58, CD59, CD6, CD68, CD69, CD7, CD70, CD74, CD79A, CD79B, CD80, CD81, CD82, CD83, CD86, CD8A, CD8B, CD9, CD96, CD99, CDC42, CDH5, CDKN1A, CEACAM1, CEACAM3, CEACAM6, CEACAM8, CEBPB, CFB, CFD, CFH, CFI, CFL1, CFP, CHIT1, CHUK, CIITA, CISH, CLEC4A, CLEC4E, CLEC5A, CLEC6A, CLEC7A, CLU, CMA1, CMKLR1, CR1, CR2, CRADD, CREB1, CRP, CSF1, CSF1R, CSF2, CSF2RB, CSF3, CSF3R, CTLA4, CTNNB1, CTSC, CTSG, CTSS, CUL9, CX3CL1, CX3CR1, CXCL1, CXCL10, CXCL11, CXCL12, CXCL13, CXCL2, CXCL3, CXCL5, CXCL6, CXCL8, CXCL9, CXCR1, CXCR2, CXCR3, CXCR4, CXCR6, CYBB, CYSLTR1, CYSLTR2, DAXX, DDIT3, DDX50, DEFA1, DEFB1, DEFB103A, DEFB4A, DOCK9, DPP4, DUSP4, EBI3, EDNRB, EGR1, EGR2, EIF2A, EIF2AK2, ELK1, ELP1, ENTPD1, EOMES, ERCC3, ETS1, EWSR1, F13A1, FADD, FAS, FASLG, FCAR, FCER1A, FCER1G, FCGR1A, FCGR2A, FCGR2B, FCGR3A, FCGRT, FEZ1, FKBP5, FLT1, FLT3LG, FN1, FOS, FOXJ1, FOXP3, FPR2, FUT5, FXYD2, FYN, G6PD, GATA3, GBP1, GFI1, GNAQ, GNAS, GNB1, GNGT1, GNLY, GP1BB, GPI, GPR183, GRB2, GTF3C1, GUSB, GZMA, GZMB, GZMH, GZMK, GZMM, HAMP, HAVCR2, HDAC3, HDAC4, HFE, HIF1A, HLA-A, HLA-B, HLA-C, HLA-DMA, HLA-DMB, HLA-DOB, HLA-DPA1, HLA-DPB1, HLA-DQA1, HLA-DQB1, HLA-DRA, HLA-DRB1, HMGB1, HMGB2, HMGN1, HPRT1, HRAS, HSD11B1, HSH2D, HSPB1, HSPB2, ICAM1, ICAM2, ICAM3, ICAM4, ICAM5, ICOS, ICOSLG, IDO1, IDO2, IFI16, IFI35, IFI44, IFIH1, IFIT1, IFIT2, IFIT3, IFITM1, IFNA1, IFNA2, IFNA4, IFNAR1, IFNAR2, IFNB1, IFNG, IFNGR1, IFNGR2, IFNL1, IFNL2, IFNL3, IGF2R, IKBKB, IKBKE, IKBKG, IKZF1, IKZF2, IKZF3, IL10, IL10RA, IL10RB, IL11, IL11RA, IL12A, IL12B, IL12RB1, IL12RB2, IL13, IL13RA1, IL15, IL16, IL17A, IL17B, IL17F, IL17RA, IL18, IL18R1, IL18RAP, IL19, IL1A, IL1B, IL1R1, IL1R2, IL1RAP, IL1RN, IL2, IL20, IL21, IL21R, IL22, IL22RA2, IL23A, IL23R, IL26, IL27, IL2RA, IL2RB, IL2RG, IL3, IL33, IL33R, IL36R, IL4, IL4R, IL5, IL5RA, IL6, IL6R, IL6ST, IL7, IL7R, IL9, ILF3, IRAK1, IRAK2, IRAK3, IRAK4, IRF1, IRF3, IRF4, IRF5, IRF7, IRF8, IRGC, IRGM, ISG20, ITGA2B, ITGA4, ITGA5, ITGA6, ITGAE, ITGAL, ITGAM, ITGAX, ITGB1, ITGB2, ITLN1, ITLN2, JAK1, JAK2, JAK3, JUN, KCNJ2, KEAP1, KIR2DL4, KIR3DL1, KIR3DL2, KIR3DL3, KIR3DS1, KIT, KLRB1, KLRC1, KLRC2, KLRC3, KLRD1, KLRF1, KLRF2, KLRG1, KLRG2, KLRK1, KNG1, LAG3, LAIR1, LAIR2, LAMP3, LCK, LCP2, LEF1, LGALS3, LIF, LILRA1, LILRA2, LILRA3, LILRA4, LILRA5, LILRA6, LILRB1, LILRB2, LILRB3, LILRB4, LILRB5, LIMK1, LITAF, LTA, LTB, LTB4R, LTB4R2, LTBR, LTF, LTK, LY96, MAF, MAFF, MAFG, MAFK, MALT1, MAP2K1, MAP2K4, MAP2K6, MAP3K1, MAP3K5, MAP3K7, MAP3K9, MAP4K1, MAP4K2, MAP4K4, MAPK1, MAPK11, MAPK14, MAPK3, MAPK8, MAPKAPK2, MAPKAPK5, MARCO, MASP1, MASP2, MAVS, MAX, MBL2, MBP, MCL1, MEF2A, MEF2C, MEF2D, MIF, MKNK1, MME, MMP3, MMP9, MPPED1, MR1, MRC1, MS4A1, MS4A2, MSR1, MUC1, MX1, MX2, MYC, MYD88, MYL2, NCAM1, NCF4, NCR1, NEFL, NFATC1, NFATC2, NFATC3, NFATC4, NFE2L2, NFIL3, NFKB1, NFKB2, NFKBIA, NFKBIZ, NLRP3, NOD1, NOD2, NOS2, NOTCH1, NOTCH2, NOX1, NR3C1, NT5E, NUP107, OAS1, OAS2, OAS3, OASL, OAZ1, OXER1, PAX5, PDCD1, PDCD1LG2, PDCD2, PDGFA, PDGFB, PDGFRB, PECAM1, PIGR, PIK3C2G, PLA2G2A, PLA2G2E, PLA2G4A, PLA2G6, PLAAT4, PLAU, PLAUR, PLCB1, PMCH, PML, POLR1G, POLR2A, POU2F2, PPARG, PPBP, PPIA, PPP1R12B, PRDM1, PRF1, PRG2, PRKCA, PRKCB, PRKCD, PSMB10, PSMB5, PSMB7, PSMB8, PSMB9, PSMC2, PSMD7, PTAFR, PTGDR2, PTGER1, PTGER2, PTGER3, PTGER4, PTGFR, PTGIR, PTGS1, PTGS2, PTK2, PTPN2, PTPN22, PTPN6, PTPRC, PYCARD, RAC1, RAF1, RAG1, RAG2, RAPGEF2, RELA, RELB, REPS1, RHOA, RIGI, RIPK1, RIPK2, RNASEL, ROCK2, RORC, RPS6KA5, RRAD, RTRAF, RUNX1, S100A8, S100A9, S1PR1, SDHA, SELE, SELL, SELPLG, SERPING1, SH2D1A, SHC1, SIGIRR, SIGLEC1, SIRPA, SKI, SLAMF1, SLAMF6, SLAMF7, SLC2A1, SMAD2, SMAD3, SMAD5, SMAD7, SMPD3, SOCS1, SOCS3, SPP1, SRC, STAT1, STAT2, STAT3, STAT4, STAT5A, STAT5B, STAT6, STING1, SYK, SYT17, TAGAP, TAL1, TAP1, TAP2, TAPBP, TARP, TBK1, TBP, TBX21, TBXA2R, TCF4, TCF7, TFRC, TGFB1, TGFB2, TGFB3, TGFBI, TGFBR1, TGFBR2, THBS1, THY1, TICAM1, TIGIT, TIRAP, TLR1, TLR2, TLR3, TLR4, TLR5, TLR6, TLR7, TLR8, TLR9, TNF, TNFAIP3, TNFAIP6, TNFRSF11A, TNFRSF13B, TNFRSF13C, TNFRSF14, TNFRSF17, TNFRSF18, TNFRSF1B, TNFRSF4, TNFRSF8, TNFRSF9, TNFSF10, TNFSF11, TNFSF12, TNFSF13, TNFSF13B, TNFSF14, TNFSF15, TNFSF18, TNFSF4, TNFSF8, TOLLIP, TP53, TPSAB1, TRADD, TRAF1, TRAF2, TRAF3, TRAF4, TRAF5, TRAF6, TREM2, TRIM39, TSLP, TUBB, TWIST2, TYK2, TYROBP, UBB, UBE2L3, USP9Y, VCAM1, VSIR, VTN, XBP1, XCL1, XCR1, ZAP70, ZBTB16, ZEB1, ZNF205
